Paper: PMC2920232
Gene lists read by software from the paper's tables and supplementary files (Rummagene). Names were converted to human gene symbols, whatever the organism studied; row order is not kept.

Column: 1472-6750-10-52.nxml--Primer_name
Caption: SAG1, previously named P30 (accession no. GQ**2**)  Primers used in the PCR amplification to obtain the optimized SAG1(77-322) sequenceACERVSKF1R1F3R3F4R4F5R5F7R7F8R8
Genes (9): ASAH1 CD1A CD1C CD1D DKK1 F3 F5 F7 F8
